Source: Rummagene, which extracts columns of genes from supplementary tables. Genes are given as human symbols even where the study used another organism, and not in the table's order.

Genes (4): DERL1, NANOS1, PRXL2C, RNF24
Column: 41586_2020_3040_MOESM3_ESM.xlsx-S4a_OT_VT-Unnamed_14
Caption: blood pressure, parental care and reproduction (for vasotocin) in mammals and/or other vertebrates and invertebrates**1**  This file contains Supplementary Tables 2-30. (XLSX)

Genes (5): CDC14B, EIF3A, PANK2, PCED1A, TBC1D31
Column: 41586_2020_3040_MOESM3_ESM.xlsx-S4a_OT_VT-Unnamed_15
Caption: blood pressure, parental care and reproduction (for vasotocin) in mammals and/or other vertebrates and invertebrates**1**  This file contains Supplementary Tables 2-30. (XLSX)

Genes (6): EBF3, FASTKD2, FASTKD3, FASTKD4, FASTKD5, ZNG1B
Column: 41586_2020_3040_MOESM3_ESM.xlsx-S4a_OT_VT-Unnamed_23
Caption: blood pressure, parental care and reproduction (for vasotocin) in mammals and/or other vertebrates and invertebrates**1**  This file contains Supplementary Tables 2-30. (XLSX)

Genes (8): CISH, CSE1L, IRAK2, IWS1, LHFPL4, PBRM1, SEC13, TMEM208
Column: 41586_2020_3040_MOESM3_ESM.xlsx-S4b_OTR_VTR2B-Unnamed_13
Caption: blood pressure, parental care and reproduction (for vasotocin) in mammals and/or other vertebrates and invertebrates**1**  This file contains Supplementary Tables 2-30. (XLSX)

Genes (7): HEMK1, KCNB1, LMCD1, SETD5, UQCC5, VHL, ZMYND10
Column: 41586_2020_3040_MOESM3_ESM.xlsx-S4b_OTR_VTR2B-Unnamed_14
Caption: blood pressure, parental care and reproduction (for vasotocin) in mammals and/or other vertebrates and invertebrates**1**  This file contains Supplementary Tables 2-30. (XLSX)

Genes (7): CSE1L, GRIP2, MCM2, PTGIS, RASSF1, STAB1, STAU1
Column: 41586_2020_3040_MOESM3_ESM.xlsx-S4b_OTR_VTR2B-Unnamed_15
Caption: blood pressure, parental care and reproduction (for vasotocin) in mammals and/or other vertebrates and invertebrates**1**  This file contains Supplementary Tables 2-30. (XLSX)

Genes (5): KCNB1, NISCH, PODXL2, THUMPD3, TUSC2
Column: 41586_2020_3040_MOESM3_ESM.xlsx-S4b_OTR_VTR2B-Unnamed_16
Caption: blood pressure, parental care and reproduction (for vasotocin) in mammals and/or other vertebrates and invertebrates**1**  This file contains Supplementary Tables 2-30. (XLSX)

Genes (6): CCDC14, MST1, PARP3, RRP9, SSUH2, TARBP2
Column: 41586_2020_3040_MOESM3_ESM.xlsx-S4b_OTR_VTR2B-Unnamed_21
Caption: blood pressure, parental care and reproduction (for vasotocin) in mammals and/or other vertebrates and invertebrates**1**  This file contains Supplementary Tables 2-30. (XLSX)

Genes (5): ABHD14B, GRIP2, LMCD1, PRICKLE3, RRP9
Column: 41586_2020_3040_MOESM3_ESM.xlsx-S4b_OTR_VTR2B-Unnamed_22
Caption: blood pressure, parental care and reproduction (for vasotocin) in mammals and/or other vertebrates and invertebrates**1**  This file contains Supplementary Tables 2-30. (XLSX)

Genes (5): GRM2, GRM7, HYAL2, LMCD1, SEC13
Column: 41586_2020_3040_MOESM3_ESM.xlsx-S4b_OTR_VTR2B-Unnamed_23
Caption: blood pressure, parental care and reproduction (for vasotocin) in mammals and/or other vertebrates and invertebrates**1**  This file contains Supplementary Tables 2-30. (XLSX)

Genes (5): BHLHE40, CCDC174, SLC16A1, SLC16A7, TNFRSF18
Column: 41586_2020_3040_MOESM3_ESM.xlsx-S4b_OTR_VTR2B-Unnamed_30
Caption: blood pressure, parental care and reproduction (for vasotocin) in mammals and/or other vertebrates and invertebrates**1**  This file contains Supplementary Tables 2-30. (XLSX)

Genes (5): GLYCTK, ITPR1, RHOA, TATDN2, TMEM179
Column: 41586_2020_3040_MOESM3_ESM.xlsx-S4b_OTR_VTR2B-Unnamed_31
Caption: blood pressure, parental care and reproduction (for vasotocin) in mammals and/or other vertebrates and invertebrates**1**  This file contains Supplementary Tables 2-30. (XLSX)

Genes (7): CHL1, DMTF1, ERBB3, IL5RA, RABAC1, SLC38A8, VHL
Column: 41586_2020_3040_MOESM3_ESM.xlsx-S4b_OTR_VTR2B-Unnamed_39
Caption: blood pressure, parental care and reproduction (for vasotocin) in mammals and/or other vertebrates and invertebrates**1**  This file contains Supplementary Tables 2-30. (XLSX)

Genes (5): ARF3, CNTN4, MANF, OSGIN1, TATDN2
Column: 41586_2020_3040_MOESM3_ESM.xlsx-S4b_OTR_VTR2B-Unnamed_40
Caption: blood pressure, parental care and reproduction (for vasotocin) in mammals and/or other vertebrates and invertebrates**1**  This file contains Supplementary Tables 2-30. (XLSX)

Genes (6): CCDC174, CNTN6, FAM107B, FKBP11, GRM7, SMPD3
Column: 41586_2020_3040_MOESM3_ESM.xlsx-S4b_OTR_VTR2B-Unnamed_41
Caption: blood pressure, parental care and reproduction (for vasotocin) in mammals and/or other vertebrates and invertebrates**1**  This file contains Supplementary Tables 2-30. (XLSX)

Genes (5): CHL1, DRD1, FRMD4B, PRMT7, RPS26
Column: 41586_2020_3040_MOESM3_ESM.xlsx-S4b_OTR_VTR2B-Unnamed_42
Caption: blood pressure, parental care and reproduction (for vasotocin) in mammals and/or other vertebrates and invertebrates**1**  This file contains Supplementary Tables 2-30. (XLSX)

Genes (6): ABT1, FAABTP, LTA4H, TBK1, TYMP, UPF2
Column: 41586_2020_3040_MOESM3_ESM.xlsx-S4c_VTR1A_VTR2A-Unnamed_15
Caption: blood pressure, parental care and reproduction (for vasotocin) in mammals and/or other vertebrates and invertebrates**1**  This file contains Supplementary Tables 2-30. (XLSX)

Genes (10): CAND1, CDK17, FAM180A, ODAD4, PPFIBP1, PPP1R3A, PTDSS2, RAB3IP, TCAF2, XPOT
Column: 41586_2020_3040_MOESM3_ESM.xlsx-S4c_VTR1A_VTR2A-Unnamed_16
Caption: blood pressure, parental care and reproduction (for vasotocin) in mammals and/or other vertebrates and invertebrates**1**  This file contains Supplementary Tables 2-30. (XLSX)

Genes (13): C12orf56, CAMTA2, CAT, CFAP54, CIAO2A, DYRK2, FAABTP, IFITM5, MTPN, PROSER2, RPL18A, SAMTOR, TMTC1
Column: 41586_2020_3040_MOESM3_ESM.xlsx-S4c_VTR1A_VTR2A-Unnamed_17
Caption: blood pressure, parental care and reproduction (for vasotocin) in mammals and/or other vertebrates and invertebrates**1**  This file contains Supplementary Tables 2-30. (XLSX)

Genes (5): CCDC42, DPY19L2, IFITM5, NUAK1, SAMTOR
Column: 41586_2020_3040_MOESM3_ESM.xlsx-S4c_VTR1A_VTR2A-Unnamed_21
Caption: blood pressure, parental care and reproduction (for vasotocin) in mammals and/or other vertebrates and invertebrates**1**  This file contains Supplementary Tables 2-30. (XLSX)

Genes (6): ACOT1, CWF19L1, ECHDC3, HCFC2, PPM1H, WASHC4
Column: 41586_2020_3040_MOESM3_ESM.xlsx-S4c_VTR1A_VTR2A-Unnamed_23
Caption: blood pressure, parental care and reproduction (for vasotocin) in mammals and/or other vertebrates and invertebrates**1**  This file contains Supplementary Tables 2-30. (XLSX)

Genes (5): ALDH1L2, C12orf56, CD9, KCNJ8, MON2
Column: 41586_2020_3040_MOESM3_ESM.xlsx-S4c_VTR1A_VTR2A-Unnamed_24
Caption: blood pressure, parental care and reproduction (for vasotocin) in mammals and/or other vertebrates and invertebrates**1**  This file contains Supplementary Tables 2-30. (XLSX)

Genes (9): ABCC9, AKR1D1, CD9, CHST11, CWF19L1, FBLN1, RPS16, SLC6A13, USP15
Column: 41586_2020_3040_MOESM3_ESM.xlsx-S4c_VTR1A_VTR2A-Unnamed_25
Caption: blood pressure, parental care and reproduction (for vasotocin) in mammals and/or other vertebrates and invertebrates**1**  This file contains Supplementary Tables 2-30. (XLSX)

Genes (8): AKR1D1, ALDH1L2, CWF19L1, DMTF1, KDM5A, OTOGL, TAFA2, USP6NL
Column: 41586_2020_3040_MOESM3_ESM.xlsx-S4c_VTR1A_VTR2A-Unnamed_26
Caption: blood pressure, parental care and reproduction (for vasotocin) in mammals and/or other vertebrates and invertebrates**1**  This file contains Supplementary Tables 2-30. (XLSX)

Genes (8): CELF2, DMTF1, FBLN1, PTPRQ, RAD52, SLC16A7, TMEM243, TWIST1
Column: 41586_2020_3040_MOESM3_ESM.xlsx-S4c_VTR1A_VTR2A-Unnamed_27
Caption: blood pressure, parental care and reproduction (for vasotocin) in mammals and/or other vertebrates and invertebrates**1**  This file contains Supplementary Tables 2-30. (XLSX)

Genes (6): CHPT1, EPYC, FUT9, GXYLT1, KERA, NAMPT
Column: 41586_2020_3040_MOESM3_ESM.xlsx-S4c_VTR1A_VTR2A-Unnamed_29
Caption: blood pressure, parental care and reproduction (for vasotocin) in mammals and/or other vertebrates and invertebrates**1**  This file contains Supplementary Tables 2-30. (XLSX)

Genes (6): EFCAB6, EPYC, MYBPC1, PARP12, PDZRN4, ZC3HAV1
Column: 41586_2020_3040_MOESM3_ESM.xlsx-S4c_VTR1A_VTR2A-Unnamed_30
Caption: blood pressure, parental care and reproduction (for vasotocin) in mammals and/or other vertebrates and invertebrates**1**  This file contains Supplementary Tables 2-30. (XLSX)

Genes (5): DEPDC4, NFASC, NRCAM, PNPLA8, SPIC
Column: 41586_2020_3040_MOESM3_ESM.xlsx-S4c_VTR1A_VTR2A-Unnamed_32
Caption: blood pressure, parental care and reproduction (for vasotocin) in mammals and/or other vertebrates and invertebrates**1**  This file contains Supplementary Tables 2-30. (XLSX)

Genes (6): CKAP4, GNS, IMMP2L, LRRN3, PLXNC1, TFEC
Column: 41586_2020_3040_MOESM3_ESM.xlsx-S4c_VTR1A_VTR2A-Unnamed_38
Caption: blood pressure, parental care and reproduction (for vasotocin) in mammals and/or other vertebrates and invertebrates**1**  This file contains Supplementary Tables 2-30. (XLSX)

Genes (5): APMAP, CRADD, DOCK4, IKBIP, MDFIC
Column: 41586_2020_3040_MOESM3_ESM.xlsx-S4c_VTR1A_VTR2A-Unnamed_39
Caption: blood pressure, parental care and reproduction (for vasotocin) in mammals and/or other vertebrates and invertebrates**1**  This file contains Supplementary Tables 2-30. (XLSX)

Genes (6): ARFGAP3, DENND6A, FOXP2, PRKCD, RASSF3, ZNF277
Column: 41586_2020_3040_MOESM3_ESM.xlsx-S4c_VTR1A_VTR2A-Unnamed_40
Caption: blood pressure, parental care and reproduction (for vasotocin) in mammals and/or other vertebrates and invertebrates**1**  This file contains Supplementary Tables 2-30. (XLSX)

Genes (5): GCC1, IFRD1, PACSIN2, PPP1R3A, SMIM30
Column: 41586_2020_3040_MOESM3_ESM.xlsx-S4c_VTR1A_VTR2A-Unnamed_41
Caption: blood pressure, parental care and reproduction (for vasotocin) in mammals and/or other vertebrates and invertebrates**1**  This file contains Supplementary Tables 2-30. (XLSX)

Genes (5): ARL4A, CCDC91, EGFR, SAMTOR, SMIM30
Column: 41586_2020_3040_MOESM3_ESM.xlsx-S4c_VTR1A_VTR2A-Unnamed_44
Caption: blood pressure, parental care and reproduction (for vasotocin) in mammals and/or other vertebrates and invertebrates**1**  This file contains Supplementary Tables 2-30. (XLSX)

Genes (5): SAMTOR, SEC61G, SMIM30, TMEM168, TNNT2
Column: 41586_2020_3040_MOESM3_ESM.xlsx-S4c_VTR1A_VTR2A-Unnamed_45
Caption: blood pressure, parental care and reproduction (for vasotocin) in mammals and/or other vertebrates and invertebrates**1**  This file contains Supplementary Tables 2-30. (XLSX)

Genes (7): LAMTOR5, MYOG, NUCKS1, PPFIA4, PRELP, RASSF5, TMEM81
Column: 41586_2020_3040_MOESM3_ESM.xlsx-S4d_VTR1B-Unnamed_9
Caption: blood pressure, parental care and reproduction (for vasotocin) in mammals and/or other vertebrates and invertebrates**1**  This file contains Supplementary Tables 2-30. (XLSX)

Genes (6): IKBKE, PM20D1, PPFIA4, PROK1, TMCC2, TMEM183A
Column: 41586_2020_3040_MOESM3_ESM.xlsx-S4d_VTR1B-Unnamed_10
Caption: blood pressure, parental care and reproduction (for vasotocin) in mammals and/or other vertebrates and invertebrates**1**  This file contains Supplementary Tables 2-30. (XLSX)

Genes (5): IL10, MUC2, RASSF5, SLC41A1, SYPL2
Column: 41586_2020_3040_MOESM3_ESM.xlsx-S4d_VTR1B-Unnamed_19
Caption: blood pressure, parental care and reproduction (for vasotocin) in mammals and/or other vertebrates and invertebrates**1**  This file contains Supplementary Tables 2-30. (XLSX)

Genes (6): ATXN7L2, EIF2D, RAB29, RASSF5, WNT2B, YOD1
Column: 41586_2020_3040_MOESM3_ESM.xlsx-S4d_VTR1B-Unnamed_20
Caption: blood pressure, parental care and reproduction (for vasotocin) in mammals and/or other vertebrates and invertebrates**1**  This file contains Supplementary Tables 2-30. (XLSX)

Genes (5): CCM2L, FAM3A, HAUS7, HCFC1, SRPK3
Column: 41586_2020_3040_MOESM3_ESM.xlsx-S4e_VTR2C-Unnamed_10
Caption: blood pressure, parental care and reproduction (for vasotocin) in mammals and/or other vertebrates and invertebrates**1**  This file contains Supplementary Tables 2-30. (XLSX)

Genes (6): BCAP31, FLNA, IDH3G, NCR2, SLC31A2, TOR1A
Column: 41586_2020_3040_MOESM3_ESM.xlsx-S4e_VTR2C-Unnamed_11
Caption: blood pressure, parental care and reproduction (for vasotocin) in mammals and/or other vertebrates and invertebrates**1**  This file contains Supplementary Tables 2-30. (XLSX)

Genes (5): ARHGAP4, CAV2, NUDT16, PIP4K2C, PYM1
Column: 41586_2020_3040_MOESM3_ESM.xlsx-S4e_VTR2C-Unnamed_21
Caption: blood pressure, parental care and reproduction (for vasotocin) in mammals and/or other vertebrates and invertebrates**1**  This file contains Supplementary Tables 2-30. (XLSX)

Genes (7): CASP9, CCDC120, CERK, CERKL, HCFC1, NAA10, RENBP
Column: 41586_2020_3040_MOESM3_ESM.xlsx-S4e_VTR2C-Unnamed_24
Caption: blood pressure, parental care and reproduction (for vasotocin) in mammals and/or other vertebrates and invertebrates**1**  This file contains Supplementary Tables 2-30. (XLSX)

Genes (6): ATP2B3, G6PD, HCFC1, NOL9, NUDT16, RAB7A
Column: 41586_2020_3040_MOESM3_ESM.xlsx-S4e_VTR2C-Unnamed_25
Caption: blood pressure, parental care and reproduction (for vasotocin) in mammals and/or other vertebrates and invertebrates**1**  This file contains Supplementary Tables 2-30. (XLSX)

Genes (5): GALNT6, MECP2, RENBP, TMEM187, ZBTB48
Column: 41586_2020_3040_MOESM3_ESM.xlsx-S4e_VTR2C-Unnamed_26
Caption: blood pressure, parental care and reproduction (for vasotocin) in mammals and/or other vertebrates and invertebrates**1**  This file contains Supplementary Tables 2-30. (XLSX)

Genes (12): ARHGEF25, DUSP6, GNS, HMGA2, IL22, IL26, LEMD3, MTMR14, RXYLT1, SLC16A7, TAFA2, USP15
Column: 41586_2020_3040_MOESM3_ESM.xlsx-S9_intraspecies_synteny-Unnamed_3
Caption: blood pressure, parental care and reproduction (for vasotocin) in mammals and/or other vertebrates and invertebrates**1**  This file contains Supplementary Tables 2-30. (XLSX)

Paper: PMC8081664
